Paper: PMC10733631 (part 3 of 3)
Gene lists read by software from the paper's tables and supplementary files (Rummagene). Names were converted to human gene symbols, whatever the organism studied; row order is not kept.

Column: JEM_20231487_TableS10.xlsx-Table_S10-Unnamed_7
Genes (2046): AAK1, ABCB9, ABHD17A, ABHD2, ABI3, ABI3BP, ABLIM1, ABRACL, ACADL, ACAT1, ACOT7, ACP1, ACP3, ACP5, ACSBG1, ACSL5, ACTB, ACTG1, ACTL6A, ACTN1, ACTN2, ACTR3, ADAM19, ADD3, ADGRE5, ADGRG5, ADH5, ADK, ADRM1, ADSL, AEBP2, AFF1, AFF4, AGFG1, AGPAT5, AHCYL2, AHNAK, AHR, AHSA1, AK2, AKAP13, AKIRIN1, AKNA, AKR1A1, ALDH2, ALDOA, ALS2, ALYREF, ANAPC11, ANAPC5, ANKRD11, ANKRD12, ANKRD44, ANP32A, ANP32B, ANP32E, ANTXR2, ANXA2, ANXA5, ANXA6, AOPEP, AP2M1, AP2S1, AP3S1, APBB1IP, APEX1, APLP2, APRT, AQP3, AR, ARAP2, ARF1, ARF4, ARF5, ARHGAP15, ARHGAP17, ARHGAP31, ARHGAP45, ARHGDIA, ARHGDIB, ARHGEF1, ARID4B, ARID5A, ARIH1, ARL1, ARL4C, ARL5C, ARL6IP1, ARL6IP5, ARPC2, ARPC3, ARPC4, ARPC5, ARPP19, ARSB, ASAP1, ASB13, ASB2, ASF1A, ASF1B, ASS1, ATAD2, ATF3, ATF4, ATF6, ATIC, ATN1, ATP11B, ATP1A1, ATP1B1, ATP1B3, ATP2B1, ATP2B4, ATP5F1A, ATP5F1B, ATP5F1C, ATP5F1D, ATP5IF1, ATP5MC1, ATP5MC2, ATP5MC3, ATP5ME, ATP5MF, ATP5MG, ATP5MJ, ATP5MK, ATP5PB, ATP5PF, ATP5PO, ATP6V0C, ATP6V0D2, ATP8A2, ATRAID, AURKB, AVL9, AVPI1, AZIN1, B2M, B3GALT2, B4GALNT1, B4GALT1, BABAM1, BACH2, BAK1, BANF1, BASP1, BATF, BAZ1B, BCCIP, BCKDK, BCL11B, BCL2, BCL7C, BEX3, BHLHE40, BIK, BIN2, BIRC2, BIRC5, BLK, BLMH, BLOC1S2, BLTP3B, BMAL1, BOLA2, BOLA3, BPNT1, BPTF, BRD1, BRD2, BRIX1, BSG, BST2, BTF3, BTG1, BTG2, BUB1B, BUB3, BUD31, BZW1, BZW2, C12orf57, C1D, C1QBP, CACYBP, CALM1, CALM2, CALM3, CALR, CAMK2D, CAMK2N1, CAMK4, CANX, CAPG, CAPNS1, CAPRIN1, CAPZB, CBFB, CBLB, CBX1, CBX3, CBX5, CCDC124, CCDC34, CCDC88C, CCL4, CCL5, CCNA2, CCNB1, CCNB2, CCND2, CCND3, CCNE1, CCNE2, CCNH, CCNL1, CCR2, CCR5, CCR6, CCR7, CCR9, CCRL2, CCT2, CCT3, CCT4, CCT5, CCT6A, CCT7, CCT8, CD160, CD164, CD2, CD200, CD226, CD24, CD247, CD27, CD274, CD28, CD37, CD3D, CD3E, CD3G, CD4, CD40LG, CD44, CD47, CD48, CD5, CD52, CD53, CD6, CD69, CD7, CD72, CD81, CD82, CD84, CD8A, CD8B, CD9, CDC20, CDC25B, CDC42, CDC42EP3, CDC42SE1, CDC45, CDC6, CDCA3, CDCA7, CDCA7L, CDCA8, CDH24, CDK1, CDK11B, CDK2, CDK2AP2, CDK4, CDK6, CDKN1A, CDKN1B, CDKN2C, CDKN2D, CDKN3, CDT1, CEBPB, CELF2, CENPA, CENPB, CENPE, CENPF, CENPH, CENPK, CENPM, CENPS, CENPW, CENPX, CEP55, CERK, CERS4, CETN3, CFL1, CHAF1A, CHAF1B, CHCHD1, CHD2, CHD3, CHD7, CHEK1, CHMP1B, CHMP4B, CHN2, CHRAC1, CHSY1, CHTF8, CIAO2A, CIAO2B, CINP, CIRBP, CISD1, CISH, CIT, CITED2, CITED4, CKAP2, CKB, CKS1B, CKS2, CLCN3, CLDN10, CLEC2D, CLIC4, CLINT1, CLIP1, CLK1, CLNS1A, CLSPN, CLSTN3, CMC2, CMPK1, CMPK2, CMTM7, CNBP, CNIH1, CNN2, CNN3, CNOT6, COMMD1, COMT, COPS3, COPS5, COPS6, COPS9, COQ10B, CORO1A, CORO1B, CORO2A, CORO2B, COTL1, COX16, COX17, COX4I1, COX5A, COX5B, COX6A1, COX6B1, COX6C, COX7A2, COX7A2L, COX7B, COX7C, COX8A, COXFA4, CPM, CPSF6, CREBRF, CRELD2, CREM, CRIP1, CROT, CRTC3, CS, CSDE1, CSNK1A1, CSNK2B, CSRNP1, CSRP1, CST3, CST7, CTDSP2, CTLA4, CTSC, CTSD, CTSS, CTSW, CWC15, CWC25, CXCL10, CXCR3, CXCR6, CYB5A, CYBA, CYC1, CYCS, CYSLTR1, CYSLTR2, CYTH4, CYTIP, DAD1, DAP, DAPL1, DARS1, DAXX, DAZAP1, DBF4, DBI, DCK, DCPS, DCTN1, DCTPP1, DDB1, DDIT4, DDOST, DDX1, DDX24, DDX39A, DDX39B, DDX3X, DDX3Y, DDX5, DDX6, DDX60, DEGS1, DEK, DENND1B, DENND2D, DENND4A, DENND4C, DERA, DEXI, DGAT1, DGKA, DGUOK, DHFR, DHX58, DIAPH1, DKC1, DLGAP5, DNAJA4, DNAJB11, DNAJB2, DNAJB6, DNAJB9, DNAJC15, DNAJC19, DNAJC2, DNAJC3, DNAJC9, DNMT1, DOCK10, DOCK2, DOP1B, DOT1L, DPM1, DPP4, DPY30, DROSHA, DTL, DTX1, DTX3L, DTX4, DTYMK, DUSP1, DUSP10, DUSP11, DUSP2, DUSP5, DUT, DYNLL1, DYNLRB1, E2F1, EBNA1BP2, EEF1A1, EEF1B2, EEF1E1, EEF1G, EEF2, EEIG1, EFHD2, EGLN1, EGR1, EGR2, EID1, EIF1, EIF1AX, EIF2A, EIF2AK2, EIF2S1, EIF2S2, EIF3A, EIF3B, EIF3C, EIF3D, EIF3F, EIF3G, EIF3H, EIF3I, EIF3K, EIF3L, EIF3M, EIF4A1, EIF4A2, EIF4E3, EIF4G2, EIF4H, EIF5A, EIF6, ELAVL1, ELF1, ELK3, ELL2, ELOB, ELOC, ELOVL5, EMB, EMC6, EMG1, EMP1, EMP3, ENO1, ENTREP3, ENY2, EPAS1, EPB41, EPHB6, EPRS1, EPSTI1, ERH, ERN1, ERO1A, ESCO2, ESYT1, ESYT2, ETF1, ETFA, ETFB, ETHE1, ETS1, ETV6, EVI2A, EWSR1, EXOSC8, EZH2, EZR, F2R, F2RL1, FABP5, FAM110A, FAM111A, FAM162A, FAM204A, FAM3C, FAM78A, FARSB, FASLG, FAU, FBL, FBXO33, FBXO5, FEM1C, FEN1, FFAR2, FGL2, FIGNL1, FKBP1A, FKBP2, FKBP3, FKBP4, FLI1, FLNA, FLNB, FMNL1, FNBP1, FOS, FOSB, FOSL2, FOXN3, FOXO1, FOXP1, FRMD4B, FRYL, FTH1, FTL, FUBP1, FUNDC2, FURIN, FXN, FXYD5, FYB1, G3BP1, GABARAPL2, GABBR1, GABPB1, GADD45B, GALK1, GALNT1, GALNT6, GAPDH, GAR1, GART, GATA3, GATAD1, GBP2, GBP3, GBP4, GBP6, GBP7, GCH1, GCLC, GCNT2, GDI2, GEM, GIMAP1, GIMAP4, GIMAP5, GIMAP6, GIMAP7, GIMAP8, GINS2, GINS4, GLIPR2, GLO1, GLRX, GLRX3, GLS, GLTP, GM2A, GMFG, GMNN, GNA13, GNAS, GNB1, GNB2, GNG2, GNGT2, GNL3, GOT1, GOT2, GPR132, GPR174, GPR183, GPR34, GPR65, GPR68, GPR83, GPSM3, GPX1, GPX4, GRAMD1A, GRAMD2B, GRAP, GRK2, GSK3A, GSN, GSPT1, GSR, GSTP1, GTF2A1, GTF2A2, GTF2B, GTF3A, H1-0, H1-2, H1-4, H1-5, H2AC11, H2AC4, H2AC8, H2AX, H2AZ1, H2AZ2, H2BC11, H3-3A, H3-3B, H3C3, H4C4, H4C9, HAT1, HAUS4, HBEGF, HCST, HDAC1, HDAC2, HDGF, HECA, HELLS, HELZ2, HERC6, HERPUD1, HEXIM1, HIGD1A, HIKESHI, HILPDA, HINT1, HIPK1, HIRIP3, HIVEP2, HIVEP3, HK2, HMGB1, HMGB2, HMGB3, HMGN1, HMGN2, HMGN3, HMGN5, HMMR, HNRNPA0, HNRNPA1, HNRNPA2B1, HNRNPA3, HNRNPAB, HNRNPC, HNRNPD, HNRNPDL, HNRNPF, HNRNPH1, HNRNPK, HNRNPM, HNRNPR, HNRNPU, HOPX, HP1BP3, HPF1, HPRT1, HRAS, HSD11B1, HSP90AA1, HSP90AB1, HSP90B1, HSPA14, HSPA1B, HSPA4, HSPA5, HSPA8, HSPA9, HSPD1, HSPE1, HYPK, ICAM1, ICOS, ID2, ID3, IDH3A, IDH3G, IER2, IER5, IER5L, IFI35, IFI44, IFIH1, IFIT1, IFIT2, IFIT3, IFITM10, IFITM3, IFNG, IFNGR1, IFNGR2, IFRD1, IGF1R, IGFBP4, IGFLR1, IKZF1, IKZF2, IKZF3, IL10RB, IL12RB1, IL17RB, IL17RE, IL18R1, IL18RAP, IL1R1, IL21R, IL23R, IL27RA, IL2RA, IL2RB, IL2RG, IL4, IL4R, IL6R, IL6ST, IL7R, ILF2, IMPA1, IMPA2, IMPACT, IMPDH2, INCENP, ING2, INO80E, INPP4B, INPP5D, IPCEF1, IPMK, IPO5, IQGAP1, IQGAP2, IRAK2, IRAK3, IRF1, IRF2, IRF2BP2, IRF7, IRF9, IRGM, IRS2, ISG15, ISG20, ISY1, ISYNA1, ITGA1, ITGA4, ITGAE, ITGAL, ITGB1, ITGB2, ITGB7, ITK, ITM2A, ITM2B, ITPA, ITPKB, ITPR2, IVNS1ABP, IZUMO1R, JAGN1, JAK1, JAK2, JAML, JCHAIN, JMJD1C, JMY, JPT1, JPT2, JUN, JUNB, JUND, KANSL1, KBTBD11, KCNAB2, KCNC1, KCNJ8, KCNK1, KCNN4, KCTD12, KCTD2, KDM2B, KDM5A, KDM6B, KDM7A, KGD4, KHDRBS1, KIF11, KIF15, KIF1B, KIF20A, KIF22, KLC3, KLF10, KLF13, KLF2, KLF3, KLF4, KLF6, KLF9, KLHDC1, KLHDC2, KLHL24, KLK8, KLRC1, KLRC2, KLRD1, KLRK1, KMT2A, KMT2C, KMT2E, KNSTRN, KPNA1, KPNA2, KPNB1, KRT83, KRTCAP2, LAMTOR3, LAPTM5, LARP7, LARS2, LAT, LAX1, LBR, LCK, LCP1, LCP2, LDHA, LDHB, LEF1, LGALS1, LGALS3, LGALS3BP, LGALS9, LGMN, LIG1, LIMD2, LINGO4, LLPH, LMNA, LMNB1, LMO4, LPAR6, LPCAT3, LPXN, LRRC17, LRRFIP1, LSM2, LSM3, LSM4, LSM5, LSM6, LSM7, LSM8, LSP1, LTB, LTB4R, LUC7L2, LUC7L3, LY6E, LY6G5B, LY6K, LY6S, LY9, LYAR, LYSMD2, LYST, LZTFL1, MACF1, MACROH2A1, MAD2L1, MAF, MAFF, MAFG, MAGOH, MALT1, MAN2A2, MANF, MAP1LC3B, MAP3K8, MAPK1IP1L, MAPKAPK2, MAPKAPK3, MARCKSL1, MAST4, MAZ, MBD2, MBNL1, MBP, MCL1, MCM2, MCM3, MCM4, MCM5, MCM6, MCM7, MCMBP, MDFIC, MDH1, MDH2, ME2, MED10, MED30, METAP2, METTL9, MGAT4A, MGAT5, MGST2, MICOS10, MICOS13, MIDEAS, MIF, MIF4GD, MITD1, MKI67, MLEC, MMADHC, MMP25, MMS22L, MORF4L1, MPC1, MPP4, MPP7, MPPE1, MRFAP1, MRPL12, MRPL14, MRPL15, MRPL17, MRPL18, MRPL20, MRPL21, MRPL23, MRPL27, MRPL28, MRPL30, MRPL36, MRPL42, MRPL51, MRPL54, MRPS12, MRPS14, MRPS21, MRPS23, MRPS33, MRPS5, MRPS6, MRTO4, MSI2, MT-ATP6, MT-ATP8, MT-CO1, MT-CO2, MT-CO3, MT-ND1, MT-ND2, MT-ND3, MT-ND4, MT-ND4L, MT-ND5, MT-ND6, MTCH2, MTHFD1, MTHFD2, MTSS1, MX1, MXD1, MXD4, MYB, MYCBP2, MYH9, MYL12A, MYL12B, MYO1E, MYO1F, NAA10, NAA20, NAA50, NAB2, NABP1, NACA, NAMPT, NANS, NAP1L1, NASP, NAXE, NCAPD2, NCAPG, NCAPG2, NCBP2, NCF4, NCOR1, NCOR2, NDE1, NDFIP1, NDUFA1, NDUFA11, NDUFA12, NDUFA5, NDUFA8, NDUFAB1, NDUFB2, NDUFB5, NDUFB6, NDUFB7, NDUFB8, NDUFC1, NDUFC2, NDUFS2, NDUFS4, NDUFS5, NDUFS6, NDUFS8, NDUFV2, NEBL, NEDD4, NELFE, NEURL3, NFATC3, NFIL3, NFKB1, NFKB2, NFKBIA, NFKBID, NFKBIE, NFKBIZ, NHP2, NIBAN1, NIP7, NKG7, NKTR, NME1, NME2, NMI, NOB1, NOLC1, NONO, NOP10, NOP56, NOP58, NPC2, NPEPL1, NPM1, NPM3, NR1D1, NR1D2, NR3C1, NR4A1, NR4A2, NR4A3, NRGN, NRIP1, NRM, NSA2, NSD2, NSG2, NSUN2, NT5C3B, NT5E, NUBP1, NUCKS1, NUCLEOLIN, NUDC, NUDCD2, NUDT21, NUDT4, NUDT5, NUFIP2, NUP62, NUP98, NUSAP1, NXT1, OAS3, OASL, OAZ1, OCIAD1, ODC1, OGA, OGFR, OGT, OLA1, ORAI1, ORC6, OSBPL3, OSTC, OSTF1, OTULIN, OTULINL, P2RX7, P2RY10, PA2G4, PABPC1, PABPN1, PACSIN1, PAICS, PAIP2, PARP1, PARP10, PARP12, PARP14, PARP9, PATZ1, PAXBP1, PBDC1, PBK, PBXIP1, PCBP1, PCGF5, PCLAF, PCNA, PCSK1, PDAP1, PDCD1, PDCD4, PDCD5, PDE2A, PDE3B, PDE4B, PDE5A, PDE7A, PDHA1, PDIA3, PDIA4, PDIA6, PDLIM1, PDLIM4, PEAK1, PEBP1, PELI1, PER1, PFAS, PFDN1, PFDN4, PFDN5, PFDN6, PFKP, PFN1, PGAM1, PGK1, PGLS, PGLYRP1, PGLYRP2, PGM2L1, PHB1, PHB2, PHF3, PHF5A, PHF6, PHGDH, PHLDA1, PI4K2A, PIGT, PIH1D1, PIK3IP1, PIK3R1, PIM1, PIM3, PIN1, PITPNC1, PKM, PKN1, PKP3, PKP4, PLAAT3, PLAC8, PLCB4, PLCXD2, PLEKHB2, PLEKHG1, PLIN3, PLP2, PMF1, PML, PNISR, PNRC1, PODNL1, POLA1, POLD1, POLD2, POLD3, POLE3, POLE4, POLR1D, POLR2F, POLR2H, POLR2J, POLR2L, POLR2M, POMP, PON2, PPA1, PPAT, PPFIA1, PPIA, PPIB, PPID, PPIH, PPIL1, PPM1G, PPP1CA, PPP1CB, PPP1CC, PPP1R10, PPP1R11, PPP1R12A, PPP1R14B, PPP1R14C, PPP1R15A, PPP1R16B, PPP1R9B, PPP2CA, PPP2R5C, PPP3CA, PPP3CC, PPP4C, PPT2, PRC1, PRDX1, PRDX2, PRDX4, PRDX6, PRELID1, PRELID2, PRELID3B, PREX1, PRF1, PRIM1, PRIM2, PRKAG1, PRKAR1A, PRKCA, PRKCQ, PRKCSH, PRKX, PRMT1, PRPF19, PRR13, PRR29, PRR7, PRRC2C, PRRT1, PSAP, PSAT1, PSEN2, PSIP1, PSMA1, PSMA2, PSMA3, PSMA4, PSMA5, PSMA6, PSMA7, PSMB1, PSMB10, PSMB2, PSMB3, PSMB4, PSMB5, PSMB6, PSMB7, PSMB8, PSMB9, PSMC1, PSMC2, PSMC3, PSMC3IP, PSMC4, PSMC5, PSMC6, PSMD1, PSMD11, PSMD12, PSMD13, PSMD14, PSMD2, PSMD3, PSMD6, PSMD7, PSMD8, PSME1, PSME2, PSME3, PTBP1, PTGER4, PTGES3, PTMA, PTP4A1, PTP4A2, PTPN18, PTPN22, PTPN7, PTPRA, PTPRC, PTPRCAP, PTTG1, PURB, PXDC1, PYCARD, PYM1, QPCT, RAB11B, RAB11FIP1, RAB21, RAB3IP, RAB4B, RAB5IF, RAB8A, RAB8B, RABAC1, RABGAP1L, RAC1, RAC2, RACGAP1, RACK1, RAD21, RAD23B, RAD51, RAD51AP1, RAE1, RALA, RALGPS2, RALY, RAMAC, RAMP1, RAMP3, RAN, RANBP1, RANBP2, RANGAP1, RAP1A, RAP1B, RAPGEF6, RARA, RARG, RASA2, RASA3, RASGRP1, RASGRP2, RASSF1, RB1CC1, RBBP4, RBBP7, RBIS, RBL2, RBM17, RBM24, RBM3, RBM38, RBM39, RBM4B, RBM8A, RBMXL1, RBPJ, RBPMS2, RBX1, RCBTB2, RCC1, RCC2, RDM1, RDX, REEP5, REL, RESF1, RET, REXO2, RFC1, RFC2, RFC3, RFC4, RFC5, RFLNB, RGCC, RGS1, RGS10, RGS2, RGS3, RHOB, RHOH, RIC1, RIGI, RILPL2, RINL, RIPK3, RIPOR2, RLIM, RMI2, RNASEH2B, RNASEK, RNF114, RNF125, RNF130, RNF166, RNF187, RNF19B, RNF213, RNF26, RNF7, RNH1, RNPS1, ROCK1, RORA, RORC, RPA1, RPA2, RPA3, RPF1, RPGRIP1, RPL10, RPL10A, RPL11, RPL12, RPL13, RPL13A, RPL14, RPL15, RPL17, RPL18, RPL18A, RPL19, RPL21, RPL22, RPL22L1, RPL23, RPL23A, RPL24, RPL26, RPL27, RPL27A, RPL28, RPL3, RPL30, RPL31, RPL32, RPL34, RPL35, RPL35A, RPL36, RPL36A, RPL37, RPL37A, RPL38, RPL39, RPL4, RPL41, RPL5, RPL6, RPL7, RPL7A, RPL7L1, RPL8, RPL9, RPLP0, RPLP1, RPLP2, RPN1, RPN2, RPP21, RPS10, RPS11, RPS12, RPS13, RPS14, RPS15, RPS15A, RPS16, RPS17, RPS18, RPS19, RPS2, RPS20, RPS21, RPS23, RPS24, RPS25, RPS26, RPS27, RPS27A, RPS27L, RPS28, RPS29, RPS3, RPS4X, RPS5, RPS6, RPS6KA3, RPS7, RPS8, RPS9, RPSA, RRAD, RRBP1, RRM1, RRM2, RRS1, RSAD2, RSBN1L, RSL1D1, RSL24D1, RSRC2, RSRP1, RTF1, RTN3, RTN4, RTP4, RTRAF, RUNX1, RUNX3, RUVBL2, S100A10, S100A11, S100A4, S100A6, S1PR1, S1PR4, SACK1A, SAE1, SAMD3, SAMD9L, SAMHD1, SAMM50, SAMSN1, SAP18, SARAF, SARNP, SAT1, SATB1, SCD5, SDC1, SDC4, SDF2L1, SDHB, SDHD, SEC11C, SEC13, SEC61B, SEC62, SELENOF, SELENOH, SELENOK, SELENOP, SELENOT, SELENOW, SELL, SELPLG, SEM1, SEMA4B, SEMA4D, SENP6, SEPHS2, SERBP1, SERINC1, SERINC3, SERP1, SERPINB9, SET, SF3B4, SF3B5, SF3B6, SFPQ, SFT2D1, SFXN1, SGK3, SGO1, SH2D1A, SH2D2A, SH2D3C, SH3BGRL3, SH3BP5, SHISA5, SHMT1, SHMT2, SIAH2, SIDT1, SIK1, SIPA1L1, SIT1, SIVA1, SKIL, SLA, SLAMF6, SLAMF7, SLBP, SLC16A6, SLC1A5, SLC25A3, SLC25A36, SLC25A4, SLC25A5, SLC29A1, SLC38A1, SLC38A2, SLC3A2, SLC43A2, SLC50A1, SLC7A1, SLC7A6OS, SLCO3A1, SLFN5, SLIRP, SLK, SMAD7, SMAP2, SMARCB1, SMARCC1, SMARCE1, SMC1A, SMC2, SMC3, SMC4, SMC6, SMCHD1, SMCO4, SMDT1, SMIM11, SMOX, SMPDL3A, SMYD2, SNN, SNRNP25, SNRNP40, SNRNP70, SNRPA, SNRPA1, SNRPB, SNRPB2, SNRPC, SNRPD1, SNRPD2, SNRPD3, SNRPE, SNRPF, SNRPG, SNU13, SNX18, SNX2, SNX3, SNX4, SNX5, SOCS2, SOCS3, SOD2, SON, SORL1, SOX4, SP100, SP110, SPAG9, SPC24, SPC25, SPCS1, SPCS2, SPINT2, SPTSSA, SPTY2D1, SREBF2, SRGN, SRM, SRP19, SRP9, SRPRA, SRRM2, SRRT, SRSF1, SRSF10, SRSF2, SRSF3, SRSF4, SRSF5, SRSF6, SRSF7, SSB, SSBP1, SSBP2, SSBP3, SSH2, SSR1, SSR2, SSRP1, SSU72, ST13, ST3GAL6, ST6GAL1, ST6GALNAC3, ST8SIA4, ST8SIA6, STAG1, STAT1, STAT2, STAT3, STAT4, STAT5B, STIP1, STK10, STK17B, STK24, STK38, STK4, STMN1, STRAP, STT3A, SUB1, SUCLG1, SUCO, SUMO1, SUMO2, SUMO3, SUN2, SURF4, SUSD6, SWI5, SYCE2, SYF2, SYTL2, SYTL3, TAB2, TACC3, TAF10, TAF6L, TAGLN2, TALDO1, TAP1, TAP2, TAPBP, TASP1, TAX1BP1, TBC1D1, TBL1X, TBX21, TCEAL9, TCF19, TCF7, TCOF1, TCP1, TCP11L2, TDRP, TECPR1, TECR, TENT5A, TENT5C, TESC, TESPA1, TEX2, TFDP1, TFG, TGFBR2, TGIF1, THEMIS, THOC6, THY1, TIA1, TIMELESS, TIMM13, TIMM17A, TIMM23, TIMM50, TIMM9, TIMP2, TIPARP, TIPIN, TIPRL, TK1, TKT, TLE3, TLE4, TLE5, TLN1, TM6SF1, TMA7, TMBIM4, TMBIM6, TMCO1, TMED10, TMED2, TMED7, TMEM108, TMEM109, TMEM123, TMEM134, TMEM14C, TMEM154, TMEM176A, TMEM176B, TMEM179B, TMEM256, TMEM258, TMEM273, TMEM50A, TMEM59, TMEM64, TMEM70, TMEM97, TMPO, TMSB10, TMSB4X, TNF, TNFAIP3, TNFAIP8, TNFRSF18, TNFRSF1B, TNFRSF25, TNFRSF4, TNFSF11, TNFSF14, TNFSF8, TNIP1, TNRC6A, TNRC6B, TNRC6C, TOB1, TOB2, TOMM20, TOMM22, TOMM40, TOMM5, TOMM6, TOMM7, TOP1, TOP2A, TOP2B, TOPBP1, TOR1AIP1, TOR3A, TOX, TP53, TPI1, TPM3, TPM4, TPRG1L, TPST2, TPT1, TPX2, TRA2A, TRA2B, TRAF1, TRAFD1, TRAT1, TREML2, TRIB2, TRIM25, TRIM27, TRIM28, TRIP4, TRPV2, TSC22D1, TSC22D3, TSPAN13, TSPAN32, TSPO, TTC3, TTC39B, TUBA1A, TUBA1B, TUBA4A, TUBB, TUBB2B, TUBB4B, TUBG1, TUSC3, TUT4, TUT7, TXK, TXN, TXN2, TXNIP, TXNL1, TXNRD1, TYMS, U2AF1, U2AF2, UBA1, UBA2, UBA52, UBA7, UBAC2, UBALD2, UBB, UBC, UBE2A, UBE2C, UBE2D3, UBE2E1, UBE2E3, UBE2H, UBE2I, UBE2J2, UBE2L3, UBE2M, UBE2N, UBE2S, UBE2V1, UBL3, UBL4A, UCHL3, UCHL5, UCK2, UCP2, UGCG, UHRF1, UHRF2, UMPS, UNC119, UNG, UQCC2, UQCR10, UQCR11, UQCRB, UQCRC1, UQCRC2, UQCRFS1, UQCRQ, USP1, USP18, USP25, USP50, VAMP8, VAPA, VARS1, VCP, VDAC1, VDAC2, VDAC3, VIM, VMP1, VPS29, VPS37B, VSIR, WBP1, WDHD1, WDR1, WDR76, WIPF1, WLS, WNK1, WWP1, XAF1, XBP1, XCL1, XRN2, YBX1, YIPF4, YME1L1, YPEL3, YTHDC1, YTHDF2, YWHAB, YWHAE, YWHAH, YWHAQ, YWHAZ, ZAP70, ZBP1, ZBTB10, ZBTB16, ZBTB20, ZC3H12A, ZC3H13, ZC3HAV1, ZCCHC12, ZCCHC17, ZCCHC7, ZDHHC18, ZEB1, ZFP36, ZFP36L1, ZFP36L2, ZNRF1, ZNRF2, ZUP1, ZYX
